Paper: PMC4013127
Gene lists read by software from the paper's tables and supplementary files (Rummagene). Names were converted to human gene symbols, whatever the organism studied; row order is not kept.

Column: pone.0096055.s005.docx-0-Gene_symbol
Caption: were transformed into relative expression using the Pfaffl method [24]. Commercial gene expression assays (**Table S1**)  Summary of gene expression assays used for quantitative real-time PCR. (DOCX)  Click here for additional data file
Genes (21): MYH6 RYR2 TTN COL6A1 TGFB1 NPPA VIM ATP2A2 COL4A2 TNNT2 ACTC1 MYH7 MYL2 GATA4 COL1A1 ANKRD1 HPRT1 MYL3 DES SLC8A1 COL3A1
